Paper: PMC7051947
Source: Rummagene, which extracts columns of genes from supplementary tables. Genes are given as human symbols even where the study used another organism, and not in the table's order.

Column: 10565_2019_9484_MOESM1_ESM.docx-2-ID_gene
Caption: proteins, such as those encoded by Slc30a genes, Zfand2b, Zgpat, Zfp637, or Zfyve19 (Table **S1a**)  (DOCX 17.4 kb)
Genes (8): RAP1A ACTN1 EIF2S2 RAF1 RAP1B RALA ACTA1 YWHAE
